Gene lists read by software from the paper's tables and supplementary files (Rummagene). Names were converted to human gene symbols, whatever the organism studied; row order is not kept.

Genes (11): HOXA11, HOXA6, HOXA4, HOXA9, HOXA5, HOXA3, HOXA1, HOXA13, HOXA10, HOXA2, HOXA7
Column: fonc-10-00368.nxml--Parameter

Paper: PMC7136465
